Gene lists read by software from the paper's tables and supplementary files (Rummagene). Names were converted to human gene symbols, whatever the organism studied; row order is not kept.

Genes (12): SQSTM1 CERS2 DLX4 DUSP7 PPA2 PDLIM5 CEP55 PIGC RAB31 SPDL1 CANT1 GNL3
Column: main.nxml--Unnamed_0
Caption: the miRNA-binding UTR region were found to have SNP information from these public datasets (**Table 2**)  Common SNPs detected in NGS and GPL3718/ GPL3720 SNP arrayGeneCCDC99CEP55PIGCGNL3PPA2PDLIM5SQSTM1DUSP7DLX4RAB31CERS2CANT1

Genes (314): FTL CTSS MYORG NECTIN2 KCTD20 ACTR1B BRD2 RDH10 MCL1 LDLR ABCA1 RBM26 CD24 NINJ1 CYP1B1 IL32 ERC1 RBM23 CDC42 SNN MVK H1-0 GUCD1 MRPS34 STK11 PARVA RPL22 PNKD CISD3 PPP1R26 SF3A1 B3GNT3 DLX4 AIMP1 AP1M2 TIMM21 MKI67 RACK1 MRFAP1L1 MPHOSPH6 TMEM245 THEM6 SFRP1 RTN4RL1 FKBP5 SPINDOC CD276 RBBP9 RAD21 AGPAT2 NDUFS8 XYLT1 CRCP TMEM43 MTFR1L KANSL1 MBOAT7 PPT1 UBE2L3 PLXNA1 CDC42EP4 B2M CYB5B SLC7A8 MAX TPP1 TAOK1 TNFRSF9 VDR PDXK DCAF12 SF3A3 PMM2 CLSPN DESI1 LAPTM5 LRRC8A CANT1 NHSL3 RHOBTB3 IL13RA1 CADPS2 PDLIM5 NECTIN1 NUCB1 WDR11 SETD6 OLR1 YWHAG SPARC DCTD TMTC1 SLC35A4 RNPS1 ARHGAP29 CCND2 SOD2 PPP1R15B RAB31 TMEM192 CLIP2 SH3D19 SLC9A1 MPHOSPH8 ASPH MPDU1 CANX NACC1 CTSB CHML EIF2S3 CBX5 GTPBP4 GLG1 PSMB2 SSR1 PPME1 UBTF DUSP3 SQSTM1 MREG MRPS16 MBP KCNK1 PM20D2 STEAP3 PCYOX1 GNE CCDC85C PGAM5 PRRC1 MTG2 SLC37A3 RNF114 SSR3 ABLIM1 PKP4 PPL OAS2 IFNAR1 KRT6A SEC22B EHD1 MIDN ARF6 CLCN7 UBN1 RRM2 EMP2 LEMD2 NDRG1 RAB29 PRKAR1B CRIM1 ATPAF1 PISD SUN2 SH3PXD2A IDO1 ZFAND3 TMSB4X FNIP1 POLR2E PLK2 KRT6C CCND1 PIGO DCAF16 YTHDF3 CNOT1 CA12 GPD2 CIDEB CD151 LGALS8 CIPC TBC1D4 UTP15 MOB3B SLC25A43 PNPLA2 PTTG1IP FBXW11 H6PD SCRN1 CELSR2 METTL16 NCS1 DNAJC5 PHACTR4 ZBTB35 RALGAPB SAPCD2 OLFML2A TOR1A XPO1 MARVELD3 USP22 ANP32A HOXB9 NUP62 MINK1 VCF1 NACC2 EIF6 POLR1G SCARA3 PDLIM4 EGFR UBE4B LCLAT1 PCGF2 CIAO1 HPS6 CERS2 PABPC4 PIAS3 SLC37A2 ANO6 CIITA GNA12 NAP1L1 CHRNE FAM53C ARPP19 WNK1 GNG11 NIBAN1 SKP2 GLE1 TRIB3 APOL2 CENPN LUC7L2 AMOTL2 DUSP7 A4GALT PFAS ZNF593 ZFAND5 USP53 ISG20L2 SLC35E1 PLD3 TSPAN3 PI4K2A GNS UHMK1 EID1 CXCL10 CNN2 CDC40 MEX3D ICMT TASOR TAP2 AGPAT5 CHCHD5 IL18 CHCHD4 IPO8 PIM1 MRPL52 WDR26 STX7 DEPP1 GM2A ARF3 RAB6A SLC1A5 AQP3 DNAJC10 GPBP1L1 TGOLN2 EPRS1 SCO1 FAM193B PPP1R9B ITPK1 FAM204A SERPINH1 ESYT2 PRIM2 POGK BTBD2 GATD1 OSBP2 KIF11 SLC2A4RG GABARAPL1 SYS1 HEATR1 DRG2 INPP5B DEGS1 PHC3 FADS2 MAVS TTC19 SNX8 TPI1 TMEM109 SULF2 WNT7B COPS7A BET1L PLEKHA2 TOMM22 AGRN CDC34 SWAP70 SLC22A3 CTDSPL ABCC1
Column: mmc6.xlsx-UTR_disrupted-Gene
Caption: Supplementary Table 6 Summary of mutations in miRNA binding UTRs

Genes (307): EIF6 MKI67 EPRS1 VDR GNG11 PPL SH3D19 UBE2L3 MCL1 RAB6A SLC9A1 SLC22A3 CDC42 ZFAND5 TOMM22 PLEKHA2 LDLR MREG MRPL52 ACTR1B RPL22 CIAO1 NACC2 TNFRSF9 RNPS1 LUC7L2 COPS7A SAPCD2 PRIM2 UBE4B USP53 ABCA1 CRCP TAP2 PRRC1 ISG20L2 BRD2 CDC34 YTHDF3 RAB29 MBOAT7 WNT7B HPS6 LCLAT1 LEMD2 NCS1 ITPK1 LGALS8 SCRN1 TTC19 YWHAG KCNK1 SF3A3 FAM53C ATPAF1 XYLT1 EID1 NIBAN1 NUP62 ERC1 OAS2 PPP1R26 CD24 EHD1 CADPS2 FADS2 SERPINH1 PDXK SLC35E1 PNPLA2 TOR1A IPO8 ICMT CCND1 PLK2 DNAJC5 SEC22B DCAF16 NDRG1 SSR1 CHCHD5 DNAJC10 SH3PXD2A SLC37A2 MBP WDR26 RAD21 APOL2 NECTIN2 XPO1 PDLIM4 CBX5 RALGAPB KRT6A PHACTR4 KRT6C IFNAR1 EGFR EMP2 PABPC4 SF3A1 SULF2 PKP4 SYS1 CTSS CELSR2 PNKD SPINDOC PMM2 CRIM1 IDO1 UBN1 MPHOSPH8 A4GALT DEGS1 CIDEB GLG1 DESI1 ARPP19 FNIP1 STK11 SLC2A4RG GLE1 AMOTL2 GPBP1L1 AIMP1 CNN2 CD276 RBM26 IL18 ABCC1 PPME1 B3GNT3 FAM204A ARHGAP29 ABLIM1 TMEM109 KIF11 IL13RA1 RHOBTB3 RACK1 GNE MYORG SOD2 RRM2 B2M CERS2 TMTC1 FTL CXCL10 SCARA3 PM20D2 NAP1L1 TMEM192 ZNF593 DLX4 H1-0 PIGO RTN4RL1 USP22 KCTD20 SLC35A4 MEX3D PISD PPP1R15B PIAS3 NINJ1 AGPAT2 EIF2S3 SLC1A5 WDR11 RBBP9 CCND2 VCF1 ANO6 NDUFS8 POGK CIITA CENPN MRPS34 SNN UTP15 TMEM245 TBC1D4 RBM23 ARF3 SKP2 AGPAT5 PCYOX1 CIPC AGRN BET1L CDC40 BTBD2 SLC37A3 CTDSPL PFAS PI4K2A SUN2 CDC42EP4 HOXB9 TPP1 DRG2 CA12 OLR1 PLD3 SQSTM1 POLR1G MOB3B TPI1 AP1M2 GNS GTPBP4 AQP3 METTL16 GABARAPL1 PGAM5 FAM193B STX7 TMSB4X DCAF12 H6PD INPP5B MRFAP1L1 NHSL3 CANT1 ANP32A OSBP2 MTG2 CHML CTSB FBXW11 SSR3 PHC3 SWAP70 TAOK1 TIMM21 TGOLN2 PARVA GATD1 POLR2E MIDN RAB31 MPHOSPH6 GUCD1 SPARC DUSP3 WNK1 CLCN7 CANX CYB5B CD151 PPP1R9B TSPAN3 CLIP2 IL32 PTTG1IP SNX8 STEAP3 RNF114 MAVS PSMB2 PLXNA1 FKBP5 DUSP7 GNA12 SCO1 OLFML2A MAX UHMK1 DCTD SLC7A8 RDH10 SLC25A43 KANSL1 ZFAND3 CHCHD4 NUCB1 TRIB3 LRRC8A THEM6 MARVELD3 MTFR1L CLSPN TASOR PRKAR1B ARF6 ZBTB35 ESYT2 DEPP1 LAPTM5 MPDU1 SFRP1 GPD2 MVK UBTF MRPS16 GM2A PPT1 CCDC85C CYP1B1 PDLIM5 NECTIN1 TMEM43 PIM1 NACC1 ASPH
Column: mmc6.xlsx-UTR_disrupted-Gene_1
Caption: Supplementary Table 6 Summary of mutations in miRNA binding UTRs

Genes (123): RMDN1 CDC23 AP1S1 ANP32A EGFR ADIPOR2 COTL1 PTPRS PDXK YWHAG PIM1 RAP2B PARVA ERAP1 FASTKD4 RRM2 BRD2 NMT1 ESYT2 CDC34 MIDN DUSP7 PLD3 PKP1 TMEM245 DEPP1 SLC37A2 MEX3D SSR3 IL32 MOB3B INTS14 COPS7A MAX TRIB3 HGSNAT INPP5B PGP ITPK1 FXYD5 MARCKS C8orf33 MLLT1 ZNF587 CRCP TANC1 CHCHD5 ANO6 ZNF593 DRG2 STOML2 SCARA3 GLE1 PIGO CNN2 PPME1 NCBP2 PRR11 STEAP3 TSPAN3 FLRT2 PFKFB3 NECTIN1 AAK1 FBXW11 KRT6C INSM1 SFPQ FTL HLA-B NIBAN1 MYORG KRT6A SH3PXD2A CYB5B DDX6 FNIP1 RAB31 MOB3C RBM23 NCS1 RRP1B FAM114A1 PTTG1IP NDRG1 ELOVL5 MPHOSPH8 CENPN DERL1 XPO1 ARPP19 LCLAT1 HMGA1 FKBP5 BTBD2 ABCC1 POLR1D G6PD SAPCD2 NUDC MCL1 RNPS1 MPRIP EIF6 UBN1 PNKD NDUFS8 NET1 TMEM109 CDT1 PNPLA2 TMEM43 IPO8 CCDC85C LAMC1 TTC3 A4GALT NUCB1 ACLY EIF2S3 ZC3H7B SLC22A3 SMAD3
Column: mmc6.xlsx-UTR_enhanced-Gene; mmc6.xlsx-UTR_enhanced-Gene_1
Caption: Supplementary Table 6 Summary of mutations in miRNA binding UTRs

Genes (34): GATA6 TFPI PAG1 HOXC13 FKBP5 HMGCS1 TFCP2L1 BAG2 SLC7A2 TSHZ3 JAM3 PTPRJ PPARGC1A TMOD1 SULF1 ST3GAL6 FGFR1 PLA2R1 CAMK2B WIPF1 ERBB3 RAB3B INSR GRIA3 GNL1 B3GNT5 DAB2 RPS6KA6 SEMA4D EPHA5 SMARCA1 DLC1 DHCR24 MTAP
Column: mmc4.xlsx-G_nsum_combo-common_in_HK1_C666_A_B
Caption: Supplementary Table 4 Summary of Reactome and Gene Oncology terms

Genes (1809): GNL1 PPP1CA ALDH1B1 TIMELESS SUPT16H TMTC1 HERPUD2 MTHFD1 UBA6 STRN3 CCDC28B NPM1 GJB2 WDR75 TNFAIP3 DSP HLA-DMB CKLF SSRP1 UXT PPP2R5A SAA1 ARPC1B PSPH EIF6 PPA2 CARS1 DROSHA AHCYL1 DCAF12 USP7 SYNJ2 MAF1 H2AZ1 TTF1 UIMC1 MADD RBM15B CCSER2 TYMP PRKCSH TIPIN TRABD EN2 CNN2 ELL2 PTAFR TYW3 HNRNPDL HPRT1 NRDC RALY ZNF90 LCLAT1 SCRIB STEAP3 APPL1 SERINC1 VGLL4 ARAP1 USP10 PSMD9 UGGT2 BAX SETD5 LAMA5 BOD1L1 EPB41 CDC45 DOCK5 QSOX1 SNRNP70 HIF1A MYO19 HLA-DRB5 TP53I11 TMA16 UBAP1 FKBP10 TKT RBL1 TVP23B NAA60 SBNO1 GOT2 TFRC UBA1 GOLGB1 GLRX3 SDCBP RPL7 LAMP2 PHF3 RBM26 CFAP97 TPI1 PDLIM1 BACE2 NANS CGN CPOX GOLGA4 MBNL2 CSPG4 NSD1 RNF145 TOPBP1 ZDHHC6 GLB1 UBR4 RFX7 SERPINH1 MYOF ODF2 TUT7 SH2D4A COPRS UBD LRPAP1 ARFGAP3 ECH1 TADA3 RPL7A ITFG1 NEDD4 PRPSAP1 STING1 MLF1 SLC39A7 RBSN MACROH2A2 GALNT18 ZWILCH KYNU EIF1AD COMT EEF1A1 RNF34 ADGRG6 AIMP1 RNF146 PLSCR3 FSTL1 KRT6C EBP PRPF3 PLEC DLAT FAM120A CTSB BFAR ERLEC1 TUFM GEN1 UCP2 TNS4 ZC3H13 OXA1L INPPL1 IMMT PLAT RPS6KB2 ATP11A IER2 DIAPH1 SMC5 PMPCB BMS1 MOGS WASHC5 IBTK RASGEF1B ARRDC4 CHPF FLNB RTF2 ALDH3A2 CLDN7 GOLM1 USP40 USP47 C1D PTPA TMX4 ZFAND5 EIF3A ZC3H7B NOP16 PIM3 AIMP2 EXT2 SAMM50 SEC23IP WDR18 SLC25A24 HCFC1 SQOR GLCE EEF2 THOC3 SPINK5 HOMEZ PARN CCT5 TMEM54 ITPA SSH1 UBE2J1 XRCC6 MGAT4B CEP76 ATG9A TMED5 SAMD11 ARF1 ATAD2 INTS7 PTPRF MYO5B PRRC2B NOTCH3 SLK LARS1 RARS2 IKBKE LRP10 SRRM2 TRAF3IP2 SNX7 FRMD4B LPIN1 PCMT1 PES1 OPA1 DGCR2 PRDX5 MMP14 LMBR1 NOC3L RNF167 GGNBP2 MYO10 MINK1 PLEK2 ACTB TOR2A RALB SLCO1B3 TMEM87A HSD17B4 CEP128 VPS13A MTHFD2 KIF5B MNAT1 DCAF13 PLD2 CDK5RAP2 ESRP1 TNRC18 CDK2 FASTKD2 RAB3GAP1 SH3D19 EIF4A1 HAUS8 HLA-DPA1 LRG1 PRPF4 WWTR1 VEZT PDPN SMARCA2 WNK1 LBR KANSL2 MORF4L1 SERPINB6 SMPD4 AJUBA KRT17 CLSPN ZDHHC12 RAD50 IPO4 SPDL1 PARP2 MRFAP1 ARHGEF10 DNAJC2 RBM19 PATJ TASOR2 HNRNPK DNAJA3 TRMT6 NOP53 LAMA3 COL16A1 NTN4 PARP1 REEP4 HLA-DQB1 ASAP2 DSC3 DDX27 CDH1 RPL36 MATR3 CFAP68 IER5 TARS1 TCF7L1 NOMO1 NTAQ1 CPT2 RNASE7 ZFR PDIA3 UTP4 TGIF1 SENP1 BTF3 KRT15 DYRK1A CEP55 ESD MCPH1 ETFB CUL2 AFG3L2 AIP GOSR2 CWC27 CHAF1A UNC13D NUS1 UNC45A GOLGA3 CYFIP2 ATP6V1B2 CDCP1 CFL1 CNOT12 MMGT1 CTSE SETD2 NRAS PDHX SLC1A4 FZD7 F2RL1 KIAA1191 OSMR PEMT EEF1D ACIN1 UBE2Q2 RBM23 MRNIP DNMT3A ATG4B GTF3C2 AOX1 MAD2L2 MRPS25 PTBP3 DIS3L SACK1A RPS20 ZFAND3 MBD4 SLC39A14 PLAU CSF1 MCM7 NIFK HIRA MRPL30 KLF10 URB2 PKP4 CYP4F12 BCR PRRC2A UCHL5 LMNA SCARF2 ATAD3B KRT6B RPA2 SACS TNC CHD4 TSSC4 PRKD2 LGMN AVPI1 TLN1 ARHGAP35 EIF2AK4 ZP3 STRAP FTH1 EIF3F STN1 ITGB4 NDUFS3 POLE2 MCM2 PBK RHOD PSAP NAV1 TIMMDC1 DYNC1H1 PDE4DIP CHD1 SF1 CYB5R1 C3orf52 EDEM1 HADH SEC24A SLC30A6 POLD2 PYGB IFITM2 PPIA PIGG ZNF638 CLEC16A NET1 NUP188 MRPL12 PARG P2RX4 NEK6 ZRANB1 IGSF3 NDUFB9 RPS3A TC2N MYCL ARHGEF11 DNM1L CDK12 EEF1AKMT2 NQO1 FLVCR1 RNF213 DCBLD2 IWS1 ELAPOR1 PPP3CA MPDU1 GSTP1 STK17A SF3A1 BAG3 SSBP2 FDFT1 RPAIN CTNNAL1 TRIM28 RPL9 PAPOLA AURKAIP1 HNRNPD MCAM SLX9 PARP14 NOMO2 MMAB HMGB1 SERPINB5 GIGYF2 CHTOP USP1 PIK3R1 UBP1 TIMM23 USP48 ABHD5 IGHMBP2 CCT6A SOCS3 COG2 GSTO1 MLX RAI14 APBB2 LAPTM5 IFI16 HMCES MAML1 CCNI IPO8 TNIP1 TMEM41B LRRC41 TIMM17A SETX LYPLAL1 RPSA HSPG2 DHDDS PPL RLIG1 MTA1 ADGRG1 GSTM3 TASOR DNAJC13 PTPRK SURF2 CDT1 KIF1C GAPDH EIF3B SLC35E1 HLA-DRB1 NOP58 PRC1 TMBIM4 DCTN1 SNX2 AXL TOR3A RASEF TRIP13 SLC39A9 SLC4A2 IDH3B MCM3AP VBP1 C6orf62 PIP5K1A RMP64 CHID1 ACOX1 GM2A TRIT1 OBSCN KRT13 DTL MACF1 MAN2A1 FUCA2 TOM1L1 PSMC2 LSS POLR2E MTF2 CDC42EP5 EIF4B MRPL40 BMAL2 ECHDC1 SEMA3C NIPSNAP3A FRRS1 ANO9 HLA-B CDC27 RNF181 B4GALT2 GTF2E1 MAPKAP1 IRF2BP2 METTL23 BDP1 CENPE TATDN2 HMGXB3 ENO1 NPC1 PLEKHG1 DNMT1 IFI30 ADCY3 TCF20 PHAX AMZ2 YBX3 SLF2 EML4 ELOVL1 TRIM33 GLE1 LRRC40 FAT2 TNFRSF10B CAV2 PIH1D1 USP22 CDKN1A REPS1 POMGNT1 EI24 TSPAN15 ALG9 GID8 MFAP1 TUBA4A CUL3 KMT2E TPGS2 ARFGAP1 XPO5 NUP58 PABPC1 ANKRD10 SURF6 RPL37 SIRPB1 DNAJC10 SLC7A1 RABEPK ANXA8L1 MAPKAPK2 LRRC8C SP140L TGFBI MRPS24 MRPL36 MRPL39 POLR2A IRAK1 COPS6 UCK1 MRPS2 KIAA1217 TTLL5 TRIM5 PSMD1 COPS7A NFX1 CREBBP FASN FBXO7 IRF5 CYBA MCAT HEXB PDLIM4 TCOF1 FASTKD1 MYBL2 CARS2 ATF7IP IL18 GAS6 SLC39A11 ATRAID SMARCA1 AMOTL2 TPRA1 ICE1 RPLP0 LAD1 USP24 OPTN RPS23 CHD3 ATIC CGRRF1 MFHAS1 GPC1 RPS7 MRPS34 WDR41 FAM114A1 UFL1 SUN2 PDIA6 SLC25A5 NAA25 CHMP4A ATR FDXR ASCC2 BRIX1 YIPF1 CCNB1IP1 EML2 SRA1 ITGB5 ESYT2 LDB1 CMPK1 VRK2 TMEM43 RFWD3 IAH1 MDH2 FRA10AC1 TIMM21 SNX10 SMG1 TBC1D1 RHOBTB3 NBPF14 NOP56 GTPBP10 KLK10 KRT19 WDR91 APC FXYD5 PDCD7 RABGGTA PLOD1 CEBPZ RPRD1B SLC30A5 RNF20 SEC61A1 SOAT1 ELOB MTG1 TP53 ALDH1A3 HLA-DRA MTCH2 LIMCH1 RPL6 SUMF2 SKIC3 FANCD2 THRAP3 ADAM10 MGAT1 UBAP2 TDP2 PTPRA APP SREBF2 STXBP2 CSE1L BICD2 CHMP2B NUP155 DLGAP5 SLC30A9 PIGX E2F3 EIF5B VDAC2 PPP6R1 SLC25A43 SCAF1 PXN TUBA1B ISG15 CD46 ITGAV PAF1 SLC12A7 TTC4 PHLDB2 PPP1R10 CIP2A ASPM GAA MYL12B WDR76 GCN1 S100A2 ARFGEF2 USP9X IRF6 HAAO PPP1CB DAG1 FANCI MAP7D3 NADSYN1 PNPLA2 TMEM70 NHSL3 RNF126 SKIL PARP4 CFAP251 CROT LGALS3 TUBGCP2 YTHDC1 KRT5 BCAM ANKLE2 MRPL23 MBD2 IQSEC1 ATP6V1C1 IFIH1 NT5C3B PXDC1 KAT6A SF3B2 PTPN13 PIP4K2A ACACA IFITM1 PARL FAT1 WBP11 SUCLA2 ANKIB1 ITGA3 RRM2 YTHDF2 COASY ANTXR2 ZWINT CDC42SE2 EHBP1L1 PNP SLC25A39 IFT54 PPP4R1 PJA2 RPL26L1 RNF216 ZNF532 CD2AP SMG7 SC5D SNRPB2 ATP5PB LNPEP EIF2D FTSJ3 TMEM87B MKI67 CERS4 IMPACT EPCAM SDC1 ZNF7 MPC2 TBC1D23 ARHGAP5 DELE1 PPIC RBM39 ABCC1 POLQ WDR4 BZW1 BRCA1 ZNF195 ZNF768 HDGF TTC27 SPEN CHST2 FABP6 CWC22 MST1R CANX TAX1BP1 LUZP1 GOLGA5 MTIF3 AP1M1 TNIP2 LAMA4 PCDH1 SRSF6 EFNB1 URB1 DPCD TMC6 GOLGA1 TSR1 KPNA1 EMP1 PDCD6IP SLFN5 YTHDC2 ZXDC LARP7 ZNF622 HLA-DQA1 TRNT1 CINP MRPL37 DKK1 DBNDD2 EPAS1 DLGAP4 CKAP5 POLR1G SLC26A2 TOR1AIP1 EPB41L2 CTSS PAK4 MICAL2 PSMC1 DLST FXYD3 PSMB3 TENM2 MARK3 LRRC8A ENTR1 KMT2C CAST DNAAF5 TANK P3H4 HLA-F SORD EFTUD2 NEIL3 GANAB RHEB CUL4A SAMD4B U2SURP ESYT1 IL17RC MTIF2 ATF4 DPH5 NUP133 HEXA DYNC2I2 REV1 PPP4R3B RNPEP NEK7 SYTL3 CENPU CDKN3 TARDBP SHMT2 DHX36 SLC2A4RG AP2B1 TNFAIP2 ZC3HAV1 ZNF92 CEP104 LGALS8 IMP4 PFKM ISG20L2 BCL3 ANKMY2 EIF4A2 SYT8 STYXL1 LARP4B RPA1 PRRT3 MAVS CPNE1 LYAR HEATR4 CHSY1 ODC1 FBH1 RNASEH2B UAP1 RB1CC1 PSMD2 MALSU1 ATP1A1 SFT2D1 CAP1 TUBGCP3 PHF19 SEC23A FARSB RBBP7 CREB3L2 MECR DDX11 MUC16 LMTK2 NSUN4 EPRS1 SLC41A3 PDHA1 RPL21 RRP12 SLC35F5 MET EMC2 UTP6 BLZF1 SGCE BSCL2 MICA SPAG1 POLR3A PSMB1 PKP1 TPT1 CACYBP COPS3 DMKN AEN RWDD1 RPL27 RMDN1 RPUSD3 MAP4 PAXIP1 MYO5A TBC1D15 HAUS6 AFAP1 EIF2B5 SEMA3F EIF4G1 GTPBP4 TRIP11 CHD1L ESF1 ATP11C VCL ENTPD4 COX7C DDX52 FN1 ME2 PTGFRN HMGCS1 BAG1 FBRSL1 GLT8D1 GBE1 FOXM1 ZNF598 SURF4 DSCC1 RAB11FIP1 DGKA RBP5 TRIM16 ACAT2 NAP1L1 PLEKHM1 ATG5 PSMC3IP PLCG1 HEATR1 CHEK1 PTPRU CALCOCO2 IL10RB TJP1 AKAP8L GATAD2A AHR ACADVL LRBA ADAM23 PSMB7 STAP2 TGOLN2 ARFGAP2 HNRNPUL2 KRT14 ATP5F1C KIF20B CAPRIN2 KLRG2 ATXN10 COMMD10 ASAP1 ARHGAP29 TCF12 ANXA4 MRPL9 CD47 FEZ2 ATP5F1B LMBRD1 ESPL1 CDK9 TMEM259 KNL1 TMBIM1 ARTN CLIP2 ASH1L SLC29A1 CDC16 XPNPEP1 ATP6V0A1 ACTN4 LMF1 UQCC1 RIOK2 TMEM191B NUDCD1 DPAGT1 COX7A2L PSMF1 DNAJB11 AP1G2 ENO2 TDG LRRC8D CIZ1 GGH HUWE1 LMAN1 GEMIN4 ZBED6 EXO1 SEMA4B ECD DDR1 CNOT1 SH3TC1 DNTTIP2 PPM1D PPDPF LAMC1 WDR36 CACNB3 SRSF4 MORC4 NSFL1C MAN2B1 ENOPH1 CGAS TACC2 KPNB1 EDRF1 BLVRB POLR1A ELK3 TM4SF19 CKAP2 MAK16 DDHD2 ATAD1 HUS1 MYLIP ATG2B NBR1 FRG1 URI1 CD59 ZDHHC5 RPP38 STARD7 PRPF39 HLA-C CCNC NUP214 CEP192 CALU PERP GSDME ACSL1 PITPNM1 GOLGA8A HJURP ATXN2L ERGIC2 CDH11 RBBP6 CCM2 PHIP TRIM24 RPS27 FBN2 ECT2 TRIP6 GPX8 MMS19 STAG1 SERPINB8 HDAC2 COPS4 AURKA EXOSC10 TLK2 BIRC5 CLSTN3 MAGEF1 RECQL4 FAM120B CYFIP1 COL4A1 ENTPD7 MRM2 LAMB1 GNG12 ARL6IP5 CMTR2 TMEM132A MSH2 CEP20 IL13RA1 AKAP10 ORC1 KRT7 RRP7A GPATCH4 ALDH3A1 DPF2 PDXDC1 NCLN KNSTRN APEX1 TULP3 PIGC PHF10 CCT8 KLC2 WWP1 CCZ1B SON FGFR1OP2 PPFIBP2 RFTN1 TBC1D2 PFAS DIS3 CST3 NDRG1 CACUL1 IP6K2 PDLIM5 TNS3 FLNA USF2 MIA3 ERBB2 BCOR HLA-A CD24 PODXL ZMPSTE24 NBPF10 KHNYN PIEZO1 KDELR1 IRF3 INTS10 ADRB2 PLK4 CEP350 SNAP29 NIPAL3 ARID1A COMMD2 SKA1 GNAI2 SMS WASHC2C TOP2A RPS2 HPS4 WDR70 PRP4K TRIM25 SACM1L TTC3 PROCR MPRIP JAG2 SYNE2 HSD17B12 PLOD3 MFGE8 TLE5 C8orf33 DNAJC19 RUVBL1 SMC4 ASAH1 AUP1 RIF1 SUN1 DCXR THUMPD1 FXR1 KIF16B UTP18 EIF3J IGF2R CYB561 ADAM8 FBRS IFNAR1 MED1 PCSK9 NR1D2 PELO MCM8 ERAP1 CLN3 CCDC50 PPIG COPA FBL MON2 THBS1 ANAPC5 NUMA1 FOXA1 ATF6 ELP1 NUP210 MPHOSPH10 PIGY NUP160 ATG13 RBM27 NSRP1 AP3M1 CKAP2L XPC GTF3C3 CYC1 AZIN1 UTP20 KDM1A CHPT1 POLR2B CCNA2 CHST15 RPS18 GART DYNC1I2 ARHGEF18 CDC123 FOCAD MICAL1 CMIP DDX60L IFNGR2 NBN MPHOSPH8 ASCC1 CTSC FSCN1 SIRAL2 MRPL38 RTN4 GORASP2 VSIR PITX1 UBA2 CDH3 GLYR1 DCAF16 COG4 EIF2A RARS1 TPR DDX3X AHNAK2 MYO9B CASC3 PAFAH1B1 TMEM109 AKAP9 PPP1R26 TACSTD2 CDC20 DPY19L4 TICRR RTCB RPL18 UBA52 STRADA RSL24D1 MRPL22 ZDHHC4 CFAP36 MYO1C FBXO11 MFSD1 NUCB2 CHORDC1 ANKRD18A AP1B1 IER3 VMA12 IARS1 KREMEN2 COL6A2 NCKAP1 BCAT2 PEPD INPP5K ATP5F1A SORL1 RAD1 KDM3A SNX5 RIOX2 SLC25A26 ANKRD11 HTATIP2 MYO1B SDR39U1 LMNB2 GUSB ZCCHC10 EIF3G MFN1 SIRPA UBC CDC6 ACBD3 SHLD2 SLC5A6 ANKRD28 APIP NEURL4 GPD2 NUP153 EDN1 ZKSCAN1 GFPT1 PIGU GPS2 MAP3K6 ABCC5 GPR153 THOC5 GJC1 FEN1 FERMT1 NSL1 OS9 TRMT5 WASF2 AKAP12 DIDO1 KDELR3 DPP3 COL17A1 SACK1H ACAD9 NSMCE1 CNN3 KRI1 PLA2G3 PPFIBP1 TAF2 ZRANB2 AGRN FAM220A RPL27A MEAK7 ANAPC1 MKKS PTGS1 CDK13 SS18 TAPBP PRMT3 PRDM2 PMS2 REEP3 EXOSC3 TBCD ERCC6 RAB8A ASCC3 CETN2 TSEN34 NCAPG2 ADGRF4 NSA2 XTBD1 LAMB3 TJP2 TBK1 MTREX KRABD5 GNL3 CEBPG ITPR3 NCOA3 PWP1 ASNS FOXQ1 CYP1B1 LRRN1 NUP62 FOXJ3 IST1 HECTD1 PER1 ANLN QSER1 SCD LRRC47 SEH1L SPINT1 PRRC2C PRODH PTGR1 NELL2 C1orf116 GPN1 WASHC2A SCEL LRRFIP1 CBR4 LDAF1 SEPTIN9 PSMB4 IREB2 IARS2 AHCTF1 CCDC32 PAICS RPLP2 CCNDBP1 MTMR4 ZNF3 LITAF TCFL5 FRMD6 ACLY SLC16A1 MAPK6 ID3 BMPR1A PLIN3 CDYL SH3RF2 GSE1 FUBP3 LCP1 PTPRS PARM1 PAAF1 NPNT SLC39A6 YWHAZ G6PD AHNAK IKBIP TRAP1 SP110 SSX2IP GINS2 AAGAB ITSN2 RPL26 TSEN54 RND3 KTN1 HLA-DPB1 CENPN UBAP2L CSNK1A1 MFSD6 IGFBP3 PPP4R3A TGS1 PET100 KCTD20 TSPO SCFD1 KDM2B CSNK2A2 EEF1B2 GTF2A2 POLR2H TWSG1 ECPAS METTL6 MAPK8 NDST1 CD44 LPCAT3 EIF2AK1 PELP1 ENTREP3 PUM3 USP16 MYH9 KREMEN1 RPL14 POLA1 PLXNB2 SMYD2 MGST3 EFR3A PGM3 DCAF6 PRXL2C ANXA11 PET117 NOP14 TANC1 JMJD1C PSMA6 FYTTD1 PIGW SH3BP4 NCAPD2 NCAPH CHDH TTF2 ULK1 COG5 SEC14L1 CAPG ARHGEF12 SNAP47 PSMA5 HMGN1 MTA2 AMOTL1 USB1 PSME2 PLCB3 DST COL12A1 RAB27A PPIH PTK2 PRPF8 HDLBP DDX21 IFNGR1 TK1 METTL17 EGFR NINJ1 KPNA2 RNF6 RNF149 NOL11 CD164 SORBS3 RPS13 OSTF1 BRMS1 BAHD1 PPP1R15B USP36 NDUFB4 PCM1 LAMP3 SEC13 MTPAP RRBP1 TINAGL1 NUP205 AACS DDX50 SLC33A1 RIPOR1 KPNA6 PITRM1 CCNK COMMD5 ECHS1 KDM3B TNFRSF10A ACP1 NOL8 CMC2 TSPAN14 RBM41 FAM120AOS MYL12A CEP95 ZMYND8 HMMR SEMA6A SP3 OGFOD1 SBDS ADAR EXOSC7 HPSE RBM12 SENP2 WDR1 CLINT1 DHX33 TLK1 GSK3B EZR IL1A UBE3C ANKRD27 PDCD11 DZIP1 OSBPL1A PNN ABCE1 ERICH1 ERCC1 IL4R KCNS3 VDAC3 THOC7 CCPG1 EFNA1 FNDC3B PLEKHA1 TAP2 MSMP NOTCH1 NUP98 PIK3R2 BMP2 INCENP WSB2 SLFN11 PDP1 EPPK1 APOBEC3B MAT2B TSPYL1 ADAM15 FYRD1 WDR3 TRIO WDR55 DPM2 CENPF CCDC14 HSD17B10 MED13L NCOA7 PRPF31 NIN HNRNPL ABCF1 CKAP4 PRPF19 GSPT1 ATXN3 SRSF5 MCM4 NOTCH2 TUBB4B SMCR8 SLC7A8 KDM5A GNAS SBNO2 XRCC1 CAPN2 HIVEP2 MEN1 ARPC3 UPF1 TBC1D17 SUPT20H DSG3 CDCA2 SPIB RPL10 FBXW5 IL7R ARHGEF3 NMRAL1 COG3 HSPH1 TCF3 RUFY2 PPP2R5C SEC23B TMEM106B GSN SYNPO2 SLC44A2 MIPEP RPL12 SMCHD1 PSME4 RPL29 COQ5 TLE1 ALG5 SWAP70 ADD1 FZD6 DBF4 RPF1 RRP1B COL22A1 TBC1D9B PTTG1 PGM1 MARVELD1 DSG2 UROS NIT2 DDX18 TMEM45A SERPINE2 TMEM63B PTPN12 MAST2
Column: mmc5.xlsx-coding-Gene
Caption: Supplementary Table 5 Summary of SNPs and INDELs discovered from transcriptome data

Genes (8): GNG11 MET RPLP1 IL18 EGR1 EGFR CIITA DKK1
Column: mmc1.xlsx-Sheet1-Supplementary_table4_Primer_list_for_SYBR_green_realtime_QPCR
Caption: Supplementary Table 1 Primer list for SYBR green real time QPCR

Genes (1704): PHLDB1 MAT1A VWA5A NFE2L2 COL4A5 OSBPL8 EPB41L4A TMF1 WNT3 GJA3 SYT7 SUB1 WIPF1 AMIGO2 MANEAL TANC2 STK31 PPP1R9A KLHDC8B ZNF441 PLXNB1 ARHGAP31 FADS2 SIRT1 WDFY2 MSRB3 SH3D19 TSC22D3 ZNF572 NLGN4Y PANX2 GALNT17 PPP1R3C SH2D4A RELB SPRR2D ZNF160 ZNF808 CASP10 LRIG3 ADAMTSL1 KREMEN1 CYYR1 B4GALT1 MAPK11 C1orf116 ZNF614 BDKRB2 CBS GNB4 GRB10 NTSR1 FZD3 NEK3 SH2D3C VCAN ZNF28 SOX4 CEBPA DGKB PLEKHG1 ATP1B3 ALDH1A3 LPIN2 PAQR7 KANK1 NCKAP1 PLA2G2F CPLANE1 ZNF605 ELAPOR1 ENO2 EPHB6 PDPN C1QTNF6 MEAK7 TC2N LYPD3 NFIB EPHX2 EGFR SLAIN1 SH3GL2 DHCR24 MEX3B PCDH1 BICD2 P2RX4 ZEB1 PRICKLE1 ST3GAL6 NHERF1 TNFRSF9 RAB11FIP1 MXD1 PAPPA MSH3 TMEM25 RASSF5 KCTD4 SLC39A8 TMEM98 ICAM1 ALDH1L2 PPP1R9B BID CHML SGO2 TUB KNDC1 FXYD6 DAPP1 CDH6 GGT6 TTC39A SEMA3C CYTH4 DENND4C KLHDC7B ABCA1 CCDC88C ZNF860 TXLNB CYP1A1 PRTFDC1 SLC7A2 KCTD15 DPYSL5 RHBDL3 ATP8A1 PEAK1 ZNF644 ADAMTS1 AHCTF1 DKK1 ZNF280B SLC5A6 ZNF92 DUSP4 SLC41A2 INSM1 COX6B2 ATM CGN ROR2 FOXQ1 GNA13 STBD1 CSRNP3 ZBTB10 KCNJ2 LRATD1 ELF3 SYK ATP6V0A4 CACHD1 HTR2C CLSTN1 CA12 MYB LMO4 ECHDC2 TOR4A TUBB3 CLEC2B TSPAN11 HOXD10 CA13 CCNG2 SLC22A23 ZNF573 IL36R ARSJ LSS CAPN8 WNT10B HOXC4 DCHS2 SMARCD3 RORA HOXC6 FKBP1B NCKAP1L ZNF43 AGO4 FARP1 GJB2 B3GNT5 CCL21 MAN2A1 UBA6 MYRF DNAJC6 PODXL FAM107A CEMIP2 KCNJ11 DDIT4 TMPRSS13 DPY19L2 CDH3 ADAM12 RFTN1 RNF212 ZNF90 EGR1 SESTD1 CRACD VPS37B RNF217 TEX19 UBASH3A SLC1A4 FBXO32 GNG2 GBP6 FGFR3 PIK3C2A FAM174B PPFIBP1 LRRC8A FBXO25 CALD1 RASAL2 ZNF107 ZNF292 DPYD MACF1 BAG1 XYLT1 LIFR KLHL4 WASHC4 SLC9A2 CRLF1 SYT3 GATA6 ZXDA PCDHGB4 SMIM3 NR1D2 RFC3 OSR1 DEMA1 CBX7 COL12A1 CSF1 HOXB9 KIFC2 ESR1 B3GALNT1 ERBB4 ZWILCH PRRG4 MYADM SDR16C5 CDC42BPA SPI1 FOXL2 NTN1 PSD4 JAG1 ABHD8 FUT3 HCN4 ZNF630 ABCA3 GLS2 HMOX1 GJC2 TSPAN18 TMOD2 UBE2J1 HAAO EMP1 ARSI SLC37A2 FAM107B TNFRSF12A DLC1 OSGIN2 CTAGE9 CCDC50 RAB11FIP4 BTBD7 UBASH3B ZSCAN23 KLK10 CEP128 FMNL2 SYNM SLC2A12 ACACB FBN2 ABLIM3 VANGL2 MTUS1 HLTF ZIC2 DCUN1D1 CDC42EP4 CCL4 CHD9 ZNF431 DNM1 CDC50B SLPI RHPN2 NEDD1 SHC4 TWIST2 INPP4B FBXL7 CACNG4 RABEP1 FAM20C MPDZ KALRN LOXL1 RAB23 CEP55 STK26 APPL1 ACHE FAM171A1 FRMPD4 VIM ATP2A3 ASRGL1 MICB APOBEC3H SLC25A21 MOB1B PAPSS2 EXO5 SVIP JPH1 CCDC89 SUSD5 SERPINA1 TPD52 DMD RGS16 CAPN1 BHLHE41 USP53 QSER1 ACAA2 TNFRSF1B CLDN11 POPDC3 NAMPT KRT80 GPC4 EEF1A2 ZKSCAN8 PMEPA1 STX3 HS3ST4 DAPK1 ARHGEF9 AMOT VWF FLVCR2 TNFAIP8 P3H3 HHEX CYP4F11 CHST11 ARRDC2 TTC7B LTO1 ZNF418 CXCL1 GJB3 TNFRSF19 ENTPD3 CSF2RB PID1 THEM4 ADGRA2 ZNF649 PRKD3 TXNRD1 ZNF430 ZNF331 MEST VSIR ZNF93 PJA2 ACADS ZNF185 C1orf115 SQSTM1 MARVELD3 PTGS2 BIK ALDH3B2 PGBD5 SSTR5 CD99 ZNF618 NXPH4 ZDHHC23 NGFR ADAMTS3 GIMAP8 PLEKHG4 RBP5 ERC1 PRR15 RASGEF1B TMTC1 GABRE MAP1B SOCS3 SYNE2 ZNF563 GSE1 NAV2 LRRK1 MITF DICER1 TNS1 DACT1 ZBTB11 ENTPD2 NETO2 CACNB4 TCEA3 PKP2 CHSY3 PLPPR1 SH2D5 ANKRD50 ALDH1B1 STAG2 TRIM22 OLR1 HOXD8 ACVR2B B3GALT1 HCAR2 SLC7A8 KRT32 GPA33 PLA2R1 HNF4G CRMP1 SLC38A4 ZNF607 GRAMD4 KCNC4 IGSF9B TRIM54 TNFRSF21 C1orf21 STRIP2 PPL TLR4 ZNF714 PCBP3 CAMK1G OCLN GRIN2A KCTD9 PRICKLE2 NFATC4 SAMD9 ULK1 PNPLA3 SLC16A10 SLC26A9 HCAR3 SOX2 GPX3 CYB561 FYB1 UNC13A PBX1 DNMT3A SBK1 ELFN2 PPM1H PHACTR2 SLAMF9 SMCHD1 SEMA6B IFI44L RAB31 TSPAN4 MSLN FNBP1 MAF MICALL2 MMP11 LTB4R PTPRS FOSL2 MELTF GRHL2 ZNF254 CAP2 SOCS1 TMEM64 ZNF470 SOCS4 DNER FAM110C RIMS2 ACKR1 SMARCA2 SEC24A ZNF829 GPCPD1 LOXL2 GAD1 NPEPL1 ABCG2 RECQL HMGCS1 SYDE1 TFCP2L1 OSBPL7 RPS6KA2 PER3 WNT7A AADAT PRRT3 SNN IDE PALS1 PDE7B HNMT PHKA1 DEPDC1 CLIC4 SACS PRRX1 ZNF14 GLUL PLS3 PNKD C1QTNF1 PCDH18 AMER1 CORO1C TFAP2C SMOC2 PEAR1 TMIE EMB CDHR1 BIVM IGSF3 LARGE1 RBMS2 SUSD4 WASF1 LCORL FGF11 ZNF22 NUP210 PTGFR SULF2 PLPP3 LIMA1 RAB4A CALN1 TMPRSS4 STC2 PLCL2 CD55 RAB9A BMPR1B ADAM22 TTC9 AJUBA A4GALT SCNN1G FOXL2NB TLL2 DCUN1D4 SDK2 GGT7 ANTXR2 EDN2 DDX11 TBC1D4 KRT84 SLC16A1 C2CD2 ZNF461 AQP3 KSR2 ANOS1 RHOBTB3 SRGAP3 MYOM3 UHMK1 CTTN CXCL3 SHISA9 ABLIM2 COPS2 TGM3 NPAS2 ENPP4 DLX1 MLF1 ANKS6 NBEAL1 RANBP2 SALL2 ALDH7A1 AFAP1L1 UGT8 NECAB1 LYSMD3 PKIG ANK2 JAK2 PDS5B IL1A MAP7D2 ADGRG1 LRIG1 CNTD1 VDR ZNF488 MEIS2 POLQ ADGRF4 DMRT2 FIGN TYW3 YBX1 NDRG1 SLC28A3 LCOR FGFR1 PDLIM3 GFPT2 SDK1 H1-10 BAHCC1 COL4A2 NIN ZNF503 TEAD1 CYP26B1 PAK2 RASA3 WDTC1 NEDD4 HOGA1 CLDN19 SLC7A11 TNC PML JCAD ZNF423 PUS7L MIS18BP1 SLC46A3 SERPINB5 LIPG FAS CSMD3 PTPN13 CNNM4 MXD4 SYNPO2 SCARA3 DENND2B LCK MAOA THBD SV2A ENPP1 DZIP1 CREB3L1 CDK18 CPA4 ZFP30 PTMS MKRN3 RHOBTB1 SMIM14 ZBTB47 GJB4 RANBP17 WNT5A SLC30A3 IKBKE ELAVL2 FLRT3 FLNC FUCA2 ADCY1 PCSK9 CHD1 GSTM3 SSX5 ANXA5 C1QL1 DOK7 ITGAV DDX60L KIF5C GGACT MBNL2 NFIX AFF2 ACVRL1 IL2RA AOX1 BAG2 FCF1 TMOD1 RHPN1 SHANK2 CCL2 MKLN1 HOXA13 RNF128 KHDRBS3 TP53INP1 TOGARAM1 ZNF493 EYA2 DAB2 AKR1E2 CTSC IRF5 POLH AGPAT3 GAS1 ELMO1 FOXRED2 COL19A1 LAMC2 LTBP3 ZMIZ2 EHD2 ENC1 SCARB1 KCNQ4 SESN1 IMPG1 ENPP6 ZNF718 DNAJC5G SLC2A13 EDN1 CYP2W1 SHC2 PLCH1 HOXA10 PXN PDGFRA GLI2 MYO3A MYO5C GCH1 COL13A1 CERS3 CPXM2 RINL PRLR TMC8 MN1 KIAA1549 MYO5B HOOK1 HOXC10 NFKBIA USP48 DUSP15 HPCAL4 ADAM19 TLR5 BEAN1 PAPOLA MAP3K20 EPSTI1 MAL2 ZNF682 VASH2 WNT7B KRT5 KRT75 CCDC91 PDE5A SERPINF2 DMRTA2 PLEKHO2 ZFY GEN1 EDA OCRL ZNF568 LAMC1 PDE3B CACNB3 ATP1A3 CALHM2 IQCE TNFAIP3 ARHGEF16 MID2 DMKN SLC1A1 SLC35G2 RAPGEF3 TRNT1 MAGEB4 MYO3B E2F5 EML1 NETO1 HSPH1 PNRC1 LPAR1 SCNN1A TTLL6 GAB3 DIP2C MFHAS1 WWTR1 PIKFYVE DIS3 MAP7 MUC12 TSPEAR LRRC8C ANK1 ENG CTIF MVB12B DSC3 PGLYRP4 FN1 COL6A1 ABCC2 IFT70A PRKCG AKAP11 CNTNAP2 RIMS3 TMPRSS2 EFNB3 GCA HTR7 VASN SEMA5A BTNL9 PHLDA1 DUSP7 PITX2 COL4A1 SLC12A7 SCN1B AK4 NLRP1 COL4A4 SLC9A9 FLRT2 GPR158 ZNF813 CTPS2 FHDC1 ETV7 EPHA2 ZNF549 ARHGAP26 FRMD6 SCEL CACNA1F EFR3A HOXC11 CSF3 PSAT1 ADK PHF19 CNTNAP3 IRS1 LIMCH1 VLDLR HOXD9 FKBP5 SYT1 FUT2 NOTCH1 STARD13 CCDC68 CAV1 PIK3R1 SOX15 SEMA4C ACSL4 GABPA NPHS1 NRG2 GPR68 FBXO17 TRPV4 PCM1 PRKAR2B ZNF772 ZBTB38 ZNF641 INAVA B3GNT3 MET PLXNA3 SNX29 SAMD5 SCN4B PLA2G4C PLAU ZDHHC21 CPEB2 MAP2K6 C1orf226 NYNRIN RGS20 C10orf105 GNAO1 GBP5 PTPRZ1 CDH8 LDLRAD4 SERPINE1 SEC23A OAS2 SEMA4D LIX1 STRA6 GPR63 FZD4 TNFRSF14 PDLIM4 KLF4 UNC5A UPP1 SH3BP2 MCF2L IQSEC1 FGF5 ST3GAL1 HIF1A CSMD2 PRRT2 MICU3 VNN1 DST TBXA2R TRPM2 RERE SEL1L3 FUT8 TFRC SYTL3 GNAZ KSR1 ITGA6 CLDN9 TBKBP1 SDR42E1 TTN CHFR IQGAP2 ZNF502 PXDN PRSS23 SEMA3A TEX2 RB1 PAQR8 ADH7 PPP6R3 PXDC1 ZNF506 RASSF2 LLGL2 DBNDD1 MACC1 EREG FRMD1 FBN1 BBC3 AFAP1 RESF1 FAM111B RHOBTB2 SLC8A3 MAPK13 ALDH4A1 NEBL NPR3 CAMK2B CDK6 ARHGAP27 CLEC16A ZFP37 INSR DCBLD2 OVOL1 ZNF670 EIF4E3 L1CAM CD177 PTPRB FAT4 ST6GALNAC1 FAM222A CLSTN3 RHOJ TBL1XR1 FAT1 CEACAM1 MYCN TP63 CCDC80 ARNT2 F5 CXCR4 POTEM ANPEP PTPRJ ARTN EDNRA TNS4 VPS13C FMR1 MROH6 GJC1 HIVEP2 DOCK5 ZNF395 PTK7 IL27RA LGALS9 RBPMS CORO2A CLTRN LEF1 CDCA7L TMEM231 FAT2 NQO1 STOX2 HLF PPARG CELF2 KBTBD11 ETFRF1 PIK3IP1 EPHB1 UNC13D P3H4 ARHGAP23 RBM47 DLG2 TVP23B XKR4 RGMA GPC6 PGM1 GLIPR1 FMNL1 PCYT1B KCNJ15 CTSS ADCY7 AXL LPAR5 FILIP1L ADARB1 ST14 ERAP2 NGF CRB3 NREP APH1B PRMT8 CCNJL KCNQ5 LYN NT5E TRPM7 CRIM1 WDR47 LFNG PRXL2A SLC16A7 EFEMP1 TENT5B PLEKHF1 NPNT TRIL PGF BCL2L11 GNL1 ZNF320 ZNF845 CHI3L2 SLC12A4 A2ML1 LRRC61 PC ADAMTS7 RNF207 ADD2 SLC7A7 SLC52A3 CYP1B1 BACH2 FOSL1 GRIN2D IVD PTPRE MDM2 EGFL7 SPARC PPP2R5E ZEB2 NALCN KCNS3 THBS2 IL34 INPP5D HFE SPTLC3 UEVLD CLDN4 ZNF625 FCHSD1 ATP10D IRAK3 CYP2U1 BCL6B RIN2 ITGB2 MTARC1 COL4A6 RUSC2 PLEK FGF9 SLC1A2 KHDC1L MLLT3 PDE4B TGFBR2 ARHGEF38 SUZ12 SFRP1 IGFBP4 KCNMA1 SLC7A5 KCNB2 F2R C21orf91 ARHGAP25 ISL1 CXCL14 SCN8A FAR1 LHX1 MXRA7 IL33 HES2 HIF3A KLHL25 CAMK2N2 ITGAM ZIC5 TENM4 DLG4 EVC TNFRSF8 RNASE7 SOCS2 PROC DUSP8 NPC2 APBB1 FADD DUSP2 MATN3 TWF1 CITED2 TSPAN12 SLC16A9 VGLL3 GOLM1 TBC1D9 TGFBI TSHZ3 C2CD4C ANKRD12 GCNT4 TNS2 EN2 ASCL2 ANO1 IL6ST ZNF518A PALM3 BHLHE40 BNIP2 DKK3 CHRNA7 TMEM200B ABCA13 TRIM2 ELAPOR2 SPATS2L LIG4 CREB5 LY75 WHRN SYTL4 PSIP1 CCL5 SNX10 OBSL1 PHETA2 MMP15 YPEL2 SMARCA4 ANXA6 NFKBIE CALB1 PTGIR MGAT3 ANKRD33B RASSF4 APOL1 OGDH LMF1 SSX2IP C1orf198 ZNF91 AKT3 STAR RRAGD DOCK4 PEG10 NNT RNF150 CLIP2 ZBTB46 C2orf81 MPP2 URI1 ZNF354C CHST10 PTAFR XAF1 CRACR2A HS6ST2 KAZN ADCY6 HPGD IL36RN MMP24 HEYL NAV3 TNK1 CAV2 PTP4A1 DNAJB5 KRT23 LSAMP PPP2R2C NRXN3 NOL4L PLSCR4 DYRK1B NEO1 MTAP ZNF83 SCRN1 STK33 NINJ1 TIMP2 BLCAP ZNF229 CX3CL1 GABRP RASSF8 NRP1 ICAM5 SLC5A3 MEGF6 S100A9 TPM2 SLC13A3 SMO NKPD1 TNNI2 UBR7 POPDC1 PANK3 DOCK8 USP45 ONECUT2 ARHGEF10 TBC1D2 NSG1 NID1 HRCT1 DDX3Y RIF1 PSEN2 USP47 PCDHGB7 SEMA6A RIMKLB WSCD1 MON2 P3H2 GRAMD2A MGLL ID3 FOXN1 GMFB SOSTDC1 RAB3D RAB3IL1 SEZ6L2 SYNE3 LCP1 HOXB13 CEP350 UNC119 ZNF761 PALM2AKAP2 LAMC3 THBS1 L3MBTL4 ZNF253 TM6SF1 ARHGEF26 CABLES1 PODXL2 XRCC4 RNF6 FMNL3 PCDH19 PRKACB SDR9C7 MED21 COTL1 SMC4 PGGHG ADD3 ZHX3 CXCL11 PTPRG TMLHE F3 RNLS ANXA11 MFAP5 ARHGEF10L GABRB3 FGF2 ALOX12B BCAM AJAP1 ZNF44 NIBAN2 BCAT1 ENTPD8 SLC6A15 PIK3CA ITGA2 PIGH GHR ACKR5 ROCK2 SLC43A1 CPNE8 TLCD4 S1PR3 SERPINB3 LRP4 DENND5B APLN ETV5 C18orf54 GALNT12 COL3A1 C5orf63 PTAR1 IL17REL ASS1 PCGF5 LOC728392 GATA2 LDHD FRMD4B DMXL2 CCND1 FLI1 GXYLT1 PALLD SMARCA1 EHF RALGPS2 KAZALD1 KDM5D PSCA MOCS1 ZNF175 ADM2 SYBU KCNIP4 CCDC186 ARRB1 KDM2B ZNF577 AKAP12 GNG4 PHLDB2 KCND3 NEXN SLC2A6 PPFIA1 PARVA SHC1 TRAF5 G2E3 RRM2B ZNF879 RAB3B PPFIA3 SORCS2 WDR35 GALC NR3C2 NBEA ADRB1 ETV6 EMP2 RNF144B PCLO EEF1E1 ZMAT3 TRIM58 ADRA2B HOXC13 TRAF1 SGPP1 RAB3IP MAN2A2 PITPNM3 CCND2 ZNF777 PRKCA PAPLN GABBR2 NAA15 GPX4 GOLGA4 FAM91A1 CHAC1 FAM169A PARM1 GDA FOXN2 GLS FAR2 GPC3 SANBR MRGPRX3 CDKN2B DBP SPRR2E MAP2 CDKN1A DONSON ARHGAP18 HDAC9 SULF1 CLMP PROM2 HS6ST3 ZNF287 TMT1A ST6GAL1 CERS4 FASN SLC6A12 ADORA1 MGAT4A KLF9 TCF4 GDPD5 SORBS1 WDR72 PPARGC1A BCL3 CCDC3 DIXDC1 SOX7 CADM4 RFX5 CD109 AKNA FADS3 GCOM1 CD1D BRME1 CARD9 NRTN OLFML2A FA2H EML5 ICA1 TMEM184A EXOC5 MAP9 CLEC7A LAMP3 ZNF606 TRAM2 ADIRF TFPI RUNX2 ETV4 BGN RTN4RL1 IL1R1 HOPX ZNF521 ZNF611 ZNF528 ZNF468 TNIK SERPINB8 APOD NRXN2 EPHA5 EYA1 LRP3 LURAP1 PPP2R5C MEIS1 ITGA5 GBP1 APOBEC3F MOXD1 NTRK2 SAMD12 HMGA2 IGF1 ATOH8 CYBRD1 SPART PRSS8 ULK2 ZNF680 SLK SLC35A3 FOXF2 ZMYM1 PTPRN2 NRP2 PTPN18 STEAP3 GCNT2 NECTIN2 PELI2 SMG1 ITPKB SOX6 TGM4 SEMA3D FUT4 IL1RAP KCTD20 TTLL10 ZNF615 ARL5B PLCB4 PAG1 CMBL FOXA2 PCDHAC2 PLAGL1 AIF1L FST ZNF71 TGFBR3 ADGRL1 ZNF654 NCOA7 DPYSL2 TANGO6 TMEM154 NCAM1 HTRA1 USP18 KLF12 EPHA10 DSC2 GPR146 POLK ALDOB KLHL24 CAND1 CNOT6L PRSS22 CEP112 SLC44A2 MMP19 RPS6KA6 HES7 DENND1B TENM2 ITGA3 CD44 DLG3 BRINP2 TBX18 TENT5A SETBP1 LZTS1 ERBB3 GNAI1 HCK KCNH2 TGFB2 LHFPL6 PTH2R SPIRE1 STAT5A PDK3 MTCL2 PADI3 WDFY4 DCLK1 FBLIM1 TNFSF4 IDS ZFHX2 PDE6B WIPF3 KCNAB2 PTGES DTX4 NHLH2 SMARCAD1 TXNDC9 NOS1 TLX3 PARVB ADAMTS17 SMPDL3B MAFA RAP1GAP RUNX3 CYFIP2 LAPTM5 GALNT14 RDX TNRC6C FAT3 NRG1 H6PD N4BP3 VWA5B2 VAV3 CD40 ZNF516 MSR1 SASH1 CAMKK1 CYGB ARHGAP28 PABPC4L ZHX1 GPR153 RPS6KA3 TRIM36 POU2F2 ZNF100 PLOD2 HDX RASD2 MGMT KCNK6 BCL11B SPIB ZNF701 CDH13 EFR3B HAUS6 PPP4R1 PLXND1
Column: mmc3.xlsx-miRegbase_1_1-mRNA
Caption: Supplementary Table 3 miRegbase1.1: Database of miRNA target prediction

Paper: PMC3907684
